Paper: PMC3145017
Source: Rummagene, which extracts columns of genes from supplementary tables. Genes are given as human symbols even where the study used another organism, and not in the table's order.

Column: v1.xml-Table_2-Gene_Loci
Genes (17): PLCL2, NFKB1, TNFAIP2, CD80, IL7R, DENND1B, CXCR5, IL12A, RPS6KA4, SPIB, RAD51B, MMEL1, CTLA4, CLEC16A, IL12RB2, TNFRSF1A, STAT4
